Paper: PMC10999593 (part 1 of 4)
Source: Rummagene, which extracts columns of genes from supplementary tables. Genes are given as human symbols even where the study used another organism, and not in the table's order.

Column: Table_1.xlsx-Supplemental_Table_S1-Unnamed_1
Genes (1951): CDKN2B, TNRC6A, RIN2, CHST9, PSMA2, SIM2, HMGB1, KYNU, RAD9A, TAPBPL, LRRC58, ID1, NAP1L4, MRPS17, NAPG, FEZ1, CLDN23, NMI, KLHL7, STAM, ZNF638, ALS2, TUBA4A, ONECUT2, GOSR2, ZNF449, LMO2, ADAM15, NARS1, ABAT, PLAUR, FBXO6, STAT6, CYP3A5, CLK3, CMYA5, TNFSF15, ESRRA, CS, GALNT16, CDKL5, PROCR, CASP10, BTF3L4, AZI2, SLC39A10, PAK2, L2HGDH, SNX2, POFUT3, C5AR2, BCL9, ERVMER34-1, TRIM5, EIF4EBP2, BLOC1S6, CAMSAP1, TMEM106A, FUT9, SLC20A1, LYSMD2, EMC10, SPDL1, BBC3, GJC1, ACAA1, H2AC20, VKORC1L1, ASPHD2, SLAIN2, CXXC5, SAMD9, PIM3, USP8, CHML, PLAAT4, PPARGC1A, B3GNT2, NALF1, CYSLTR1, RNF14, GNG5, TSC1, C12orf57, SLC2A12, TRIT1, ARB2A, TIGAR, UBE2G1, HDAC7, TBC1D1, TSKU, IRF9, ZNF589, RNF150, MYCBP2, NR1H4, EIF6, KIAA1217, FAM222B, ZSWIM7, TSPAN11, WARS1, TTC39B, TTF2, CXADR, CD74, STK24, TRIM38, ARAP2, TMEM53, ZC3HAV1, STRBP, NT5DC2, ZNF227, UBE2L6, FXYD5, PAXIP1, MAP3K20, HLF, CASP4, TBC1D32, STX2, PREPL, SNRNP48, PLSCR1, USF2, PIK3R3, RNF31, RACK1, F3, DNAI4, ATG2B, PPP1R8, TGFBR1, GDF11, MEX3A, ZNF48, MID1, PFKM, CXCL11, PGAP4, AZIN1, IRF1, ZC3H11D, DTX4, NACC2, GRPR, KAZN, SIRT7, SEC11A, ALPK3, WLS, SPARC, KATNAL1, MED25, SUOX, TUSC3, TMEM62, NCBP3, LAMTOR3, TFDP2, AKAP9, PHLDB2, ATP8A1, RNF44, LRP12, BATF2, GNL3L, ZDHHC9, ELK4, IGFBP3, BST2, BUB1, DGKE, OSGIN2, MCMBP, DPYSL2, TUBE1, RAB3GAP2, RASSF8, FAM24B, DENND2A, BEST1, ORAI2, MTMR11, YEATS2, OAS3, RANBP6, RNF213, GANAB, NOTCH2NLA, CELSR3, IFI35, GUCY1B1, CYP21A2, SRP14, SECTM1, TNKS, ATP2B4, SLC46A1, RBAK, SPTBN5, ZNF146, TNIK, CCL5, PCF11, CTR9, SLC25A3, SSR2, OR52A1, TMEM212, LMBR1L, RABEP1, NRXN3, SCARB2, LGALS3BP, S100A1, TRIM72, FOXK2, SLC25A37, TNFSF18, CFB, ATP9A, BRI3BP, SYNE1, IL6, HDGFL3, PPP1R3C, MEPCE, SMAD2, EEF1A1, ATXN10, OTUD3, BRD8, PTBP3, ADIPOR2, SLC12A2, MAFF, CGAS, RRBP1, ARHGEF9, HES4, GPAM, DENND5A, PAFAH1B1, RIPK2, MRPL22, UBE2F, FAM53C, GBP2, BTBD10, SERPINE1, SCN8A, DICER1, MTMR3, SHC1, PRR15, NAP1L1, SDC2, NECTIN1, RPL21, SAFB2, SRGAP1, IL7R, IL4I1, RNF187, ZBTB42, FILIP1L, CHMP5, CCND2, RCAN1, MRAS, SNX30, HIRA, REV3L, SLC8B1, IFITM1, ADAT2, CDK13, USP18, LIN52, USP15, DPH1, SRP19, MPDZ, CLTRN, MMS19, MFAP3L, GOLIM4, MASTL, MRFAP1L2, VIRMA, TMX1, USP22, RNASEH2A, FSIP2, NAV3, VPS37A, AASDHPPT, GPR137B, ELL2, GLRX, MLKL, TOGARAM2, LDB1, SLC35D1, SHH, FGF13, PHF12, PDP1, POU2F2, PSAT1, EEIG1, PCTP, STAT5B, RNF103, SAMHD1, ATP2B1, FYTTD1, USP13, SEMA3A, IQSEC1, LARS1, FITM2, GFPT1, TEP1, MED9, C12orf43, HDX, EPHA4, XPO7, CDK14, TGM2, GRSF1, GADD45A, PCNX4, OGFRL1, BLZF1, AOX1, RBMS2, RTP4, ZFP64, MAF, PRKCD, TAP1, PML, CCNG2, GBP6, PHLDA2, MPHOSPH6, ACSS2, SCO2, UGT1A9, TBC1D20, ADAM10, DGKI, CIAO1, UBXN7, FAM171A2, PTX3, USP46, KIF1B, PELI1, DCLRE1C, TFCP2, ANKLE2, ZNF440, ZBTB43, GJA1, ANKRD10, UACA, TTC38, PCDH20, MSANTD3, TRPT1, SH2B3, RDH10, TMTC3, CHD4, DNAJB1, POGK, ATRN, RANBP2, EPB41L4A, GAREM1, SCAI, OR52K1, PARP15, THEMIS2, RETREG3, RIGI, EIF5, TFAP2B, TNS3, UBE2W, FRMD6, CNEP1R1, SYT11, UBASH3B, SESN3, IKBKE, TP53INP2, S1PR2, NBEAL1, MTCL2, COL4A2, LIFR, EPHA7, EMSY, CASP8, ORC3, SLC25A15, ZXDC, PIGN, ZHX3, MLH1, BTBD7, FBXL20, B3GNT7, ITPRIP, AFDN, MTMR12, C21orf91, MYCL, PPM1H, ATRX, GRINA, CLN5, DNAJA1, HMGB3, UBE2R2, SAMD9L, OAT, UGT1A6, TBC1D3C, ATF3, RAB11FIP2, PCDH17, JUNB, KIRREL1, RAB22A, BMPR2, DLG4, DCP1A, ZCCHC2, TPCN1, ELF1, EPRS1, PDGFC, GSR, CSE1L, HS6ST1, RAB20, ATMIN, PDCD4, GPATCH11, ARL5B, SNX7, ABCA4, AP1M1, RAPGEF6, DR1, RNF41, PPP2R5E, BAG1, TECR, ATXN7, MIA2, FBXO42, KPNA3, GBP1, PPP2R5C, UTP15, TP53INP1, DAGLB, PRKCA, SLC35A3, KIF3A, BHLHE41, TADA1, LDLRAP1, TTYH3, XRN1, DLG1, KCNJ15, PTK2, ICAM4, MTMR6, FZD1, IFT27, GBP5, MTHFD2L, ARHGAP26, GNAQ, TCAIM, NEURL3, SHISA2, HAUS6, HOXD3, C4B, PHF11, MSH2, EDRF1, OAS1, ACACA, PSMB10, LOXL4, HOXB9, ZNF318, PMAIP1, ACO1, IFITM3, P3H1, DCHS1, S100A10, DISP1, SALL1, RND3, TRUB1, CTNNBL1, UGDH, PTCHD4, BNC2, ILF2, TAPT1, NIT1, APOBEC3G, PCDH9, UBE4B, FBXO39, ZFTA, UBXN4, ERAP1, SH3BP4, PSMA6, JADE1, LIPG, PLEKHA4, MOV10, ZC2HC1A, PPEF2, EPS8, CRKL, AR, PCMTD2, STK25, NR2C2, LSR, IFI30, IFRD1, PPM1A, SERINC5, PPDPF, DHX32, CX3CL1, ABHD10, KCNIP3, F2R, RNGTT, SLC9A2, KIF3C, SLC44A2, JAK2, TXNDC15, AGFG1, RAB6B, SECISBP2L, IL23A, UCK2, HCN4, NICN1, PPAT, SLC29A2, TBC1D8B, CD274, MAST2, SLC15A3, RAB3A, CYP2U1, DCUN1D3, HSPH1, MACF1, PTGER4, SLC60A2, PEX13, OSBPL8, FASTKD3, HDAC11, NOG, ARID5B, UBE2K, MAPK8, BICRAL, KDM6B, HOOK3, BEND7, MED13L, PAPLN, ANKRD50, RBM39, TTC7B, BORCS8, MAP1B, SACK1E, RELN, KCNQ5, YME1L1, PHAF1, SOS2, CUL3, ADNP, CDC73, PABIR3, PRMT1, TNFRSF10A, NGLY1, NPC1, ARNT, NOTCH1, ARMC1, EIF3D, C14orf132, BRD10, ZNF605, ULK2, NUB1, DHX29, SMIM7, TXNIP, ARL6IP6, RIC8B, SPEF2, MTPAP, STOML1, TRIB2, LAMA2, HEXD, CCDC146, GON4L, PHKB, IFI44L, NAMPT, CEACAM6, PRRG4, LTBP2, RNF122, YTHDC2, SLC30A5, MDGA1, SERINC3, ITGB1, CHM, ISCA1, ITIH5, FRMD4B, HNRNPA2B1, ACOT11, CDON, AREL1, CERK, GMPR, CCNY, FHL3, NUDT3, TCIM, RECK, SOX4, HPS3, EHD3, RIMKLA, KLRG2, SH3PXD2B, TM2D3, ABHD2, MGST3, SLC8A2, PISD, SELENOK, AHNAK2, FUS, ZNF431, FBXO45, CRLS1, ELP4, LFNG, DIXDC1, DENND2D, N4BP1, UBE2Q2, ZNF296, RPL6, STING1, TENT5A, NRG1, UBIAD1, LYSMD3, HERC4, AP1AR, AASS, EPM2AIP1, NOCT, OR5A2, STC1, AADAT, PSMA4, ADAR, SSH1, ATPSCKMT, CCNT2, DHX57, SENP6, CAMTA2, SMAD6, DSE, AGAP1, SOCS4, RRAGC, LOXL1, F2RL1, ARPC5, BRIP1, FIGN, PDCD1LG2, LRRC17, SLC38A7, KIDINS220, CHKB, ANKRD34B, SMG7, KLF3, ZBP1, PPM1K, GATAD2B, HNRNPU, SIAH1, PDCD10, RBMX, RBM43, C11orf71, TANGO2, TIMP1, ETV5, PPHLN1, PPM1J, ZNF550, TRIM59, ST3GAL1, ZFP91, TIAM1, ADGRA3, MIS18BP1, USP14, FADS3, PSME2, CMPK2, XAF1, BTN3A3, RBM25, DIRAS2, RBM24, RMI2, TACSTD2, SMARCA5, PHKG2, CIMAP1B, PDZK1IP1, PLOD2, TRPV2, THOC6, JUN, TNFRSF19, ZNF600, PTK2B, PPP2R1B, PARP8, CCT2, TGIF1, NUP133, CXCL12, TBX3, FAM199X, ATP8B1, MARCHF7, PPP6C, WDR26, C3AR1, EIF4B, GALK1, CPEB4, MACO1, CSRNP1, SPG7, CXCL9, MACC1, ARL6, WDR12, OR4F17, FAM110B, ATRIP, SH3BGRL2, RBM7, IFI27, RPS27A, HMGCR, GADD45B, ROR1, MTURN, GTF2B, DUSP11, LDLRAD3, TRADD, RPL15, TLN2, CLSTN3, PATL2, MYH9, SCLT1, ATF5, OR10K1, C5orf63, RPLP2, EIF2AK4, ZC3H15, SULT4A1, CLSTN2, SERTAD1, DCBLD1, THSD1, GPCPD1, MST1R, ANGPTL1, CTTNBP2NL, AEN, ANKIB1, IFIT2, UBQLN1, ANOS1, DPAGT1, ACVR2A, DDX60L, RASGRP3, ZKSCAN8, ACE2, HSH2D, TMEM200A, FOXO1, WASHC4, RGS12, TMEM268, RIMS2, CSF1, EPN1, RSAD2, VHL, WDR73, ACSL5, EHD4, TCN2, HOOK1, PABPN1, CD68, MDM2, PRICKLE2, KLF10, ZNF41, ELMOD3, CCDC194, SYNE2, STARD5, NEGR1, ZMIZ1, LRTM3, SPATS2L, CBR1, PLAG1, RALGAPA1, BASP1, PIAS2, SLFN12, DAZAP2, PHF20, ADAMTS9, MKNK2, SERPINH1, SLC43A3, POU2F3, NCEH1, PGM3, SLC29A1, CLASP1, ZC3H14, OAS2, FARP1, PLIN2, FZD3, SCIN, RAB8B, MSI2, ZMAT3, GDF5, TMCC2, ZNF519, CFLAR, ELAC2, FOS, TTC19, EPOR, C18orf32, HEG1, ACVR2B, PAX2, JADE2, RAB23, RPL23A, APC, PCCA, TENT2, PNPT1, PRKAG2, MSANTD4, IPO8, SEC24D, ABI2, NECTIN2, HSPA6, WNT2B, NEDD4L, SDCBP, CDC42BPA, FBXL4, KRT7, FARSB, IFIH1, RAB19, MPHOSPH9, ABCA1, ADRA1B, GLT8D1, IRF6, PGP, ATP5F1B, ZNF395, PHIP, BCL2L15, DENND5B, DFFA, SPRING1, ELP1, DTNBP1, ZBTB47, SLC44A1, NMT2, NDUFV3, STPG1, IFIT5, ISG15, GMCL1, SEPTIN11, SYNPO2, PCGF5, GALNT3, KIF5B, LTN1, KLHL24, UNC13B, SUN2, PRKD2, NFE2L3, ADAMTS3, ITGAV, SHROOM3, MAPKAPK3, SNAI1, IFIT1, TTC9, MARCKSL1, LAP3, FERMT2, NFIA, ATG9A, PRKAR2A, CRNKL1, PAAF1, MAVS, SINHCAF, RAP1B, SGSM2, SRRD, PAG1, SRSF3, ZNF823, SERTM2, SLC22A2, STX6, PPP1R15A, MAN2A1, BTBD8, ETS2, GABRG2, KPNA5, CBLB, HAS3, AOPEP, VCAM1, PDK4, MEX3D, ZBED3, SRSF8, NBPF1, TICAM1, SEC61A1, MCUB, SLC16A4, COG8, PRMT5, DDX6, GNPTAB, IGDCC4, FAM114A2, MICAL2, PARP12, S1PR3, NT5E, RGS22, CHST10, NEMF, CIITA, DTX3L, SMO, DUSP7, TYMP, OASL, PLCG1, EHF, SMARCA2, PPP1R9B, RAB42, USP2, TRAF1, TMEM161B, CEP162, ICAM5, C3, PDZD2, PRTG, PTPRE, TRIM2, ABCD1, IFNAR1, SV2A, GDA, IRF2, PARP1, PCSK5, ATP5F1A, NTRK2, SLC35F2, PCDHA10, PPA1, GTPBP1, NUDCD1, UBA7, PTBP1, NFIX, MT2A, RAB7A, APOL6, PKP4, ODAD2, MAP7D3, TSPAN14, EML4, PMS2, FLNB, CACUL1, LMCD1, ARHGAP32, YPEL5, TSLIG3A, PAFAH2, UBL4A, TNFRSF10D, ZNF281, TUBB4A, ADCK1, ZMYND15, ZNRF3, TMEM219, NANP, TWF1, APOL4, SPPL3, TP53, SOCS3, NIPAL3, HSD17B4, SLC2A11, RIOX2, DDX54, NEU3, FAM193A, H2BC21, EEF1B2, ACTR8, KIAA1549, SLC22A3, PPP1R14C, BRCA2, SDC3, TRA2B, SEPTIN7, NT5C3A, CCL20, ZC3H10, EIF4G3, TFPI, IL6R, PARVA, ACER2, ADAM12, HSPA12A, CTSS, NR1D1, C1orf52, MARCKS, FBXO21, PATL1, SLC35B1, FMR1, INPP1, PGAP2, CASP1, TYRO3, ULK1, YIPF5, ANXA2, DLL1, TNFSF10, EPSTI1, ID4, MED13, SEC16A, JADE3, CDK18, EEA1, NLGN1, DAPP1, PYROXD1, UBAP2L, ATP10D, TRIM56, SYT16, AXL, IRF7, CBX6, AMBRA1, BRAF, RFLNB, DIABLO, TCIRG1, CNP, ATL2, POMGNT2, ZNF827, TRAK2, KLF4, TMEM171, DCAF6, PLEKHG2, USP12, KLRD1, SLC4A4, SMARCC1, ARIH1, CNOT7, KCTD10, PHLDB1, PTER, NEFL, ORC5, CCN4, MFSD6, ENTPD6, TMEM107, KLHDC7B, IL17RD, PSMC1, HYCC1, CLEC2D, NEK6, RASSF6, FTO, CCL2, HNRNPC, RBBP6, KRT80, CLIP3, NUPR1, RNF19B, ZNF740, PCGF3, SNX18, TUBAL3, DESI2, DHX58, ZSWIM1, UFL1, ZNF620, ZNF737, MIPOL1, SSTR2, LURAP1L, TMEM131, CHD6, BLTP2, NIP7, NPM3, XPOT, FBLIM1, UBTF, CAMK2D, CDR2, DYNLT1, HELB, CYP2J2, SUFU, MTSS2, TFCP2L1, EPHB4, CCPG1, EREG, NCBP1, TFRC, SLFN5, ING1, PRDM2, ABCC5, KCTD3, ARID3A, MPLKIP, HERC6, ANKRD30B, LGMN, RHOBTB1, PPBP, CTDSPL, SVIL, CSNK1E, MMUT, CTTNBP2, SLC4A7, NPIPB2, HOMER2, DNPEP, THBD, PTGES3, ITCH, TOMM70, MGAT5, JMJD1C, PTGER2, BIRC3, MLXIP, APOL2, ACKR4, XXYLT1, UBXN1, MARCHF8, KCNS3, ZNF398, PAK3, FXR1, GAPVD1, FADS1, ASXL2, MYLK, MYD88, SRGAP2, APBB1IP, TMEM165, LAMA3, UBE2D3, P2RX4, WSB1, FZD6, TMEM170B, GNB4, PGPEP1, FAM228B, SBNO1, SWAP70, TRIP11, SIK2, ZNF44, RAD51C, RPL24, DOCK7, STYX, HSDL1, CREB3L2, SKI, DYNC1H1, DUSP6, HOXA3, NUDT4, NCS1, RPL7L1, TNF, FGF2, PWP1, CDC42EP3, SWT1, MAP3K8, INHBA, PSMB8, CCND3, GLI3, EFNA5, TJP1, PNKP, RHOQ, GFRA1, ZFYVE26, GPRC5C, ARL14, PSME4, DDX20, IDO1, PPM1L, CDS2, TXNRD1, NPTXR, MX1, AGO1, RPRD2, SYNPO, BNC1, RABGAP1L, ETV7, ARRDC4, TICRR, NEDD4, RPS6KA2, SENP1, OVOL1, ADGRF1, VAV3, CXCL10, TMEM92, IQCN, KRT15, CHAF1B, RAF1, TRIM22, ARMC5, SLC17A3, SNU13, RASGRF2, ZNF224, DNAAF5, ASAH2, PHACTR4, LAMP3, KDM2A, NAPA, CCNDBP1, MDM4, ERVK3-1, ADORA1, NUDT21, GUK1, IARS1, MX2, ACTN1, BCR, KCTD13, RPS24, MRPS10, EHHADH, ELOC, CARD10, PLXDC2, LDAF1, CTIF, AIDA, UBXN2B, PRKCE, MORC4, RBM22, RNF144B, GAN, MOB1A, PLEKHA5, PLVAP, STAT1, RELL1, TNFAIP3, TSEN15, HLA-B, TRIM24, HAL, MIGA1, KLHL13, OPTN, KDM1B, CNOT3, THBS1, NAA60, MAP3K11, FNDC3B, ADAMTS5, TMEM181, GCLC, VAPB, AQP1, PCYOX1, ARHGEF17, ENY2, PRKCI, SRC, VAT1, KLK10, TMEM184B, HMGA2, FBXO16, PRORP, IFI16, RHOBTB2, SOCS1, UNC93B1, RALBP1, SLC3A1, VANGL2, BCL2L13, PANK3, BCLAF1, FAM171A1, APH1B, ABCA7, C22orf39, NUMBL, SIDT1, ZNF708, PKNOX1, ZMYM2, HAPSTR1, ITGAX, GSDMB, ZFP36L1, NLN, PCYT1A, FZD5, HIP1, CCDC134, KCNS1, PRR5, MKRN2, IMPDH2, KLHL28, ANKHD1, KCNJ16, KCTD14, FAM168A, BLOC1S3, PYGM, PARP9, MAMDC2, CHD2, SREBF1, RPP30, PRRC1, IST1, FGF5, KLHL36, ADPRS, USP33, SLC40A1, KCNK3, SORBS2, SGK2, GPR37, SCYL2, PYGO1, ABCC1, IFNB1, GNA12, STX17, HEATR5A, BAZ1A, MAGI2, KIF2A, SAA2, RSRC2, NKX3-1, GOT1, TMEM41A, TDP1, SETD7, USP42, SLC35E1, PEDS1, FOCAD, FRY, ZNF667, NOL4L, MTO1, MED17, STK38L, APOL1, JAG1, SLC12A8, RELA, AP5Z1, DNAI3, SIAH2, STAMBP, WDR82, NMNAT3, CFAP54, MYC, TRIM37, ITM2B, TTC8, LUZP1, IVNS1ABP, RHOT1, CD69, PARP14, GXYLT1, HADHA, ADGRG1, DOK5, ARHGAP35, MVB12A, HERC5, TRAK1, UBE2Z, ZRANB1, H4C14, PDZD8, PRSS23, FLG, IFITM2, ZBED2, DDX5, FBXO25, MTREX, RSBN1, SLC6A8, PNMA8A, ZFP36, THSD4, CACNG8, GPBP1, RARS2, IPO13, MN1, FBXW2, GBP3, POFUT1, CHST3, INTS6, ZNF443, CBR4, PSMB9, ARF1, CMTR1, CXCL6, NDUFA9, FECH, JMY, CSRP1, MSX1, DCAF16, SLC16A12, SREK1IP1, NATD1, RNASET2, DNTTIP2, PCBP2, ZNF248, NLRC5, MSMO1, CDKL2, SP140L, SNRPN, RPL37A, ARRB1, ARMH4, EXTL3, SLC17A1, PHF6, UBXN2A, RCHY1, ABLIM1, ATP6V1B2, USP7, MUC1, NIN, NIBAN2, GFOD2, NEDD9, RPL34, CIPC, PEG3, EIF1, FRS2, FAM107B, TAF1A, SALL2, GBP4, GRAMD1A, SLC38A6, CNTN3, SORCS3, SERPINB9, WIPI2, ABHD15, LY6E, MARCHF6, PSD3, RPL28, TRIM69, MAP3K1, STYK1, CDH16, TINF2, BACE1, KIAA1328, SPTBN2, TTLL9, DDX60, RNF149, G0S2, CYFIP2, PIGR, RAD18, WNT7B, MRPL17, FHOD3, SAT1, EPHB2, SLC45A4, NFYA, IRAK1BP1, FLYWCH1, HABP2, RMND5A, CRYBG1, TOR1AIP1, MOSPD1, MKLN1, ZBTB41, RCBTB2, TRIM21, SLC25A28, ARHGEF5, PDXK, FAM168B, METTL21A, ODC1, CEP68, ZNFX1, CABLES2, ZNF107, KNL1, TOR1B, HDLBP, KAT7, PTPN11, TRAPPC11, DCTN5, CREB5, FBXO11, PIK3AP1, BLTP3A, SCYL1, EIF2AK2, CD164, RPS15, GLIS3, ZMYM6, SATB1, GLS, ENTPD4, ZW10, ETF1, NIPA1, PDE10A, C4orf33, PARP10, IL18BP, ZBTB39, TRIM25, TSPYL5, STARD4, RB1CC1, KIF21B, AMIGO1, TNFSF14, FBXW5, OGFR, H2BC18, SRP72, TLR3, SLC26A2, CAMTA1, ISG20, PLEKHB2, SLC35E2B, C4A, ESYT2, EGR1, TMEM45A, LCORL, STOX2, OR5AS1, IRS2, MOB3C, EDN1, C17orf67, NCOA4, PALLD, IL15RA, NUP43, PACS1, TBCE, FNBP1L, IL22RA1, ADM, DNAJC10, KPNA2, PTPRS, SPCS3, MOCOS, LAMP2, KLF5, WDR33, SLC38A1, TRAFD1, APOBEC3F, EGLN3, DDX3X, ZCCHC8, SP110, ZNF260, HGH1, IFI44, CCDC112, USP25, TRIM14, ADAMTSL3, CD38, PAX6, SELENOW, LUC7L, DUSP1, BTC, GCA, RNF114, INSR, LGALS9, HSPA2, NPHP3, RAB30, CASP7, SRPRB, DNAJC7, CRYAB, EXOC3L1, MAP4K5, BMP2, ZBTB1, SRSF7, LRP2, EPS15L1, RIPK1, B2M, BTG1, RNF121, GLCE, CXCR4, STAT2, CEACAM1, SLCO1A2, WWP1, PLEKHN1, SLC25A16, ANKFY1, PAFAH1B2, TMEM134, MFSD12, FCGBP, RNF182, CTSD, SIPA1L2, GPRC5B, SDHA, CAVIN2, STIMATE, ATP10A, THOC5, KMT5B, RUBCN, TNFSF13, SLPI, PSMC5, EFNA4, RPS11, PKD2, C5orf24, TRIM26, RTL6, PKIA, HOXA5, CDH2, FOXE1, UBE2E2, KBTBD11, SACK1B, CYRIA, ZFP36L2, VPS33B, SERPING1, MYL12A, TUBA1A, WHAMM, ZNF805, ERCC8, ZKSCAN1, SP100, RNF4, AGGF1, H2AZ2, CNDP2, PPP2R3A, IER2, THYN1, ZC3H12C, NEXN, GLG1, PRKACB, CLU, TNFSF13B, TRIM34, SLCO4A1, PPP1R10, MEGF9, XRCC5, ZNF253, ARVCF, STXBP1, POLR2J3, PAN2, RGS3, STAC, NXN, PPM1D, TENM2, KLHL42, RPL29, CKB, EFCAB11, LIMS1, BRI3, ZZEF1, ARMCX1, DENND10, PLLP, EPB41L4B, VSIG10L, IFIT3, ZNF438, TTC3, ASB1, GID4, TLE4, SIGLEC15, IER5, HSP90AB1, CXCL2, HLA-A, FAS, CASZ1, ARFGEF1, TRABD2B, MTFR2, NFKBIA, TRANK1, ARID4A, TDRD7, GSDMD, ZNF445, FAM20C, SGK1, TENT5C, NCOA7, LRRN4CL, B3GALNT1, CISH, RAB3IP, CTNNA1, ARPC1A, PI4K2B, BAZ2A, IPO5, FAU, TIMM10B, ATP6V1C1, MAPK6, SUSD6, PTPDC1, TRIM55, OGT, RASEF, GFM2, LDLR, MCU, SEMA6A, CMTM4, GARIN1A, FBXL3, ARHGAP45, PSPN, NPAT, TMEM140, DDX18, USP28, DAB2, TBL1XR1, VEGFC, TMEM192, SCG2, DAB2IP, CCDC148, SHFL, HELZ2, LGALS8, CAP1, RIMBP3C, CBS, SAMD12, ZBTB38, IFI6, ASH2L, ABHD17B, ABCF2, CKAP5, ATP2A2, BAK1

Column: Table_1.xlsx-Supplemental_Table_S1-Unnamed_2
Genes (1975): RCHY1, FECH, GALK1, PELI1, ZFP64, MTREX, PDZD8, PPP2R5C, NIP7, EHD4, LGALS3BP, PTPDC1, FOCAD, RASGRF2, ARID3A, TMEM131, H2AZ2, DISP1, BRD10, SERINC3, IFITM2, ZNF44, EIF4B, OVOL1, EFNA5, PPP1R9B, ZNF224, TSPAN11, CGAS, DUSP11, ADAR, SLC46A1, CAMSAP1, SLC8A2, DSE, NBPF1, PALLD, RNF114, POLR2J3, TRPV2, EHD3, ANKLE2, FADS1, BNC2, OAT, SLFN12, SLCO4A1, HSH2D, YEATS2, SLC45A4, C4orf33, RAD9A, PRSS23, PRDM2, LGALS8, ADM, VSIG10L, PPM1K, GTF2H2, FAM107B, PISD, FAM171A2, NMT2, SERPINE1, TMEM45A, ERVK3-1, SYNE2, ABHD15, CABLES2, MIPOL1, TMEM161B, PRKAG2, MORC4, OSGIN2, HDAC11, NOCT, NPTXR, MAP4K5, NECTIN2, DAB2IP, FBXL20, ABHD17B, SLC17A3, SUFU, VAV3, BLTP2, CDKL2, SH3BGRL2, SLC15A3, ANKHD1, ATXN10, DCAF16, TRIM72, TENM2, YME1L1, CTSD, PANK3, STYX, NCS1, TUBA4A, GFOD2, SLC40A1, DHX58, ELK4, PCBP2, GPRC5B, ASPHD2, SOCS4, IFI16, PAX6, PWP1, EIF4EBP2, ACOT11, RETREG3, ZBTB38, PPA1, LDAF1, ZNF620, ERVMER34-1, ETF1, FBXL3, SECTM1, CERK, CD274, PHF11, PLAG1, SMAD6, KIAA1217, USP22, OR4F17, CCN4, HES4, RFLNB, ID1, IL17RD, PROCR, RHOQ, FAM222B, SAMHD1, JUNB, DTX4, SLC25A16, PTPN11, IMPDH2, AEN, C18orf32, SPG7, LARS1, SYT11, NEGR1, GLIS2, JMY, TADA1, IPO13, HLF, GUCY1B1, TMEM140, UBL4A, UBIAD1, MTHFD2L, PDCD4, FAM53C, PHF20, GFM2, ACTR8, SYNPO, PABIR3, UBA7, SLC38A6, EGLN3, MKLN1, PMS2, MAP3K1, PLAAT4, NARS1, ERAP1, PAK3, AFDN, DOCK7, PRORP, PABPN1, ANOS1, C12orf43, MVB12A, FBXO16, PSME2, RAF1, DCBLD1, SOX4, RNF19B, CHAF1B, CSE1L, IRS2, MAP7D3, NCBP3, AASS, PPEF2, ZBED2, DAGLB, GRINA, USP12, KCTD13, EPB41L4A, ANGPTL1, SEMA3A, DGKI, CMTM4, HOMER2, SLC4A4, BCR, ORAI2, ITCH, CDK13, ENTPD4, H2AC20, ERCC8, BEND7, IFITM3, CEACAM6, ADPRS, HSPA12A, SEPTIN7, CLSTN3, ADAM12, AGO1, MMUT, ADAMTS5, TRIM59, LMCD1, CLEC2D, ZC3H11D, ZFYVE26, EFNA4, GATAD2B, SDHA, PLEKHB2, ZMAT3, NUMBL, PCDH20, PEG3, CEP68, SNX7, SLFN5, HAUS6, POFUT1, PDCD10, CCNDBP1, HSP90AB1, APC, MSANTD3, HSD17B4, ARFGEF1, CMPK2, USP42, NOTCH2NLA, MAP1B, ADAMTS3, BRAF, SRP19, SKI, PEX13, ABHD2, SPPL3, TSKU, SELENOW, ZKSCAN8, SECISBP2L, EIF2AK4, TTC9, CISH, DLG4, PAFAH2, RNASET2, LTN1, ARHGAP35, RIMS2, TAP2, NRXN3, IL15RA, P3H1, PHLDB1, PTBP3, ZFP91, CTTNBP2, F2R, TNFSF10, TLN2, ZZEF1, SMARCA2, ITGAX, SLCO1A2, GNL3L, RNF4, RTL6, ELL2, TFCP2L1, SRGAP1, ARF1, TFPI, ADAM15, LMBR1L, SRRD, SEC24D, CXCL9, AGFG1, PSMC5, RPL21, TRIM34, PIK3R3, ZNF708, AP1AR, CDKN2B, SIGLEC15, DDX54, SLC25A3, FBXO42, APBB1IP, PTGES3, PIGN, PNKP, MDM4, LGMN, FAM20C, NICN1, CXCL11, MOB3C, IFITM1, ADRA1B, SREBF1, PGP, TAF1A, CCND3, STOX2, SH3BP4, TNF, KLHL36, IFI44, VCAM1, GRPR, ZNF318, PLLP, PRR5, ST3GAL1, PTGER2, NR1H4, ZBTB41, ATMIN, STIMATE, UBQLN1, CLU, OAS1, HOOK1, OR5AS1, PPP1R15A, TRAK1, HSPH1, MGAT5, RARS2, SOCS7, NT5DC2, VKORC1L1, APOL4, SLC2A12, SGSM2, GRAMD1A, ITPRIP, FHL3, RHOT1, THBD, CD69, MSI2, CD164, KRT80, AZI2, C5orf24, PCYT1A, PAG1, RPLP2, CAMTA2, HOXA5, ASH2L, GLCE, GCA, PTK2B, TP53INP2, THEMIS2, NT5C3A, TIGAR, PGAP4, CREB5, DENND2A, MKRN2, ARMC1, ORC3, SLC12A8, HAPSTR1, THOC5, TENT5A, SLC25A15, GBP2, RBMS2, HIP1, UBE2E2, TNRC6A, NAPA, AASDHPPT, NCOA4, NEURL3, LSR, EXOC3L1, CD74, TWF1, IFIT3, IFIT2, UBE2K, NUDT21, FAM199X, NEK6, PCDH9, APOBEC3G, CFAP54, ZBTB42, ACSL5, DNAJC7, UBE2Z, OGFRL1, KDM1B, GAREM1, HSDL1, CIAO1, PAFAH1B2, PYGM, SLAIN2, ILF2, SLC44A2, DHX29, ARHGEF5, GDA, PLVAP, SYNPO2, SMG7, PHIP, GAN, RELN, SPATS2L, IFT27, ZNF605, MAPK6, C1orf52, TBC1D20, HDAC7, SDCBP, SH2B3, MEPCE, MAPKAPK3, UCK2, TMEM192, RBM7, CD38, DHX57, PAPLN, ZNF398, PRKAR2A, INPP1, KATNAL1, TTC3, BTG1, GNA12, FZD6, PPM1A, TAPBPL, FOXO1, TDP1, CSRNP1, ZNF440, HCN4, GPR37, OR52K1, DCHS1, RPL6, TEP1, ABCF2, ACSS2, FAM114A2, KLF4, PRKD2, KDM6B, TRIM55, SLC38A1, BST2, SDC3, THSD1, STOML1, LOXL4, MSANTD4, YPEL5, MTSS2, MID1, RCAN1, FARP1, PKD2, GALNT3, FBXO25, ANKRD10, BTBD7, HOXA3, ZBED3, TRUB1, SSR2, NUB1, MTMR11, USF2, RPS6KA2, DNAAF5, UACA, IRF6, ABLIM1, DENND5A, ATRN, CNTN3, USP25, GDF11, ARHGAP27, CXXC5, FRS2, PKP4, MARCHF8, S100A10, TRIM26, FBXO21, PAK2, SOS2, NMNAT3, BIRC3, FGF2, CHD6, ITGAV, KLRD1, ANKIB1, MPDZ, KLF10, FMR1, SEC11A, ZSWIM1, TBC1D8B, TBC1D1, B3GALNT1, DFFA, KLHL42, CKB, MTFR2, USP46, TPCN1, XAF1, PDK4, NOL4L, CACNG8, EIF4G3, STAT2, CREB3L2, RABEP1, EIF5, NLRC5, SH3PXD2B, MYD88, WNT7B, S100A1, TECR, ZC3H14, MOCOS, WDR12, MIA2, CHM, JAK2, ELMOD3, TRIM5, PLIN2, TRIM21, CAMTA1, DCTN5, TMTC3, SGK2, JUN, SMAD2, IL6, WDR33, MDGA1, ZBTB39, MARCKS, ARMC5, ATP2B4, CBR1, ADAM10, ALPK3, RELA, LRP12, RBAK, DIRAS2, PSPN, ACTN1, NFIX, STXBP1, ATF5, AREL1, SAMD12, PHLDB2, SNX18, AOPEP, OR52A1, PSMC1, TRIT1, TFAP2B, MAST2, MAVS, JADE1, TRIM24, PAFAH1B1, PPP1R3C, RPL15, SLC3A1, DYNLT1, CASP10, PDP1, BTC, G0S2, DDX18, PNPT1, RAB19, CTR9, GNAQ, LRRC58, UNC93B1, ZNF638, TBCE, PARP12, WNT2B, XRCC5, HSPA1B, CDK14, GUK1, TCIRG1, SNU13, DUSP6, UGDH, DLL1, TMEM106A, MOV10, FAM228B, BTBD10, ATP2B1, HERC5, DIXDC1, TRPT1, RABGAP1L, EXTL3, EIF3D, ATG2B, KCNJ16, ABCC1, GMPR, PARP8, SATB1, MYLK, MED17, EPHB2, GLIS3, IFI44L, KIAA1549, SLC12A2, FBXO6, CD68, ZNF449, ARHGEF17, H2BC21, TICRR, AGGF1, MSMO1, CXCL10, DNTTIP2, NAA60, UGT1A6, LFNG, STAT1, DPAGT1, FNDC3B, RAB6B, GLRX, ZNF805, DHX32, PLEKHA4, FILIP1L, CCNT2, CHKB, SRPRB, ZC2HC1A, EEF1A1, MPHOSPH6, ZNF823, GADD45A, BRCA2, BEST1, SLC43A3, TSLIG3A, NLN, BUB1, C22orf39, TRIM56, RASGRP3, ADAMTSL3, JAG1, IFRD1, EEIG1, RSAD2, ZNF260, UBE2W, TSPYL5, DUSP1, SP110, EMC10, PDZK1IP1, KIF2A, ATP2A2, C12orf57, NAP1L1, PTX3, TXNIP, BAZ1A, NMI, SLC43A2, H4C14, GANAB, ARL6IP6, TTC38, MTPAP, IQSEC1, PSMA2, ARB2A, RNF31, CDS2, DICER1, XPOT, B3GNT2, ZNF445, APOL6, FERMT2, MACO1, ARPC1A, CSF1, N4BP1, C17orf67, DDX60, RNASEH2A, USP13, TUBAL3, PARP15, CELSR3, MED13, SLC38A7, KCNQ5, CLTRN, NPC1, HSPA6, TCN2, GCLC, PLSCR1, ZNF146, BAZ2A, TBX3, USP33, ATP10D, HSPA2, CXADR, ZC3H12C, MASTL, MAMDC2, IVNS1ABP, TRAF1, ABCA7, TOR1B, SLC29A1, ARL5B, ZNF253, PGPEP1, HLA-A, FITM2, MAP3K11, ID4, IRF9, HLA-DQA1, NUDT3, TAP1, ATRIP, SAMD9, BNC1, RIPK2, RB1CC1, REV3L, ZNF41, SCG2, TRIM22, NOG, ABAT, ENY2, CCL5, NEMF, MAP3K8, PPP6C, PYGO1, CRYAB, UNC13B, MX2, IRAK1BP1, ZMIZ1, UBXN1, DCUN1D3, NIPAL3, CYP2U1, EPHB4, SVIL, TGM2, TRAFD1, SESN3, NRG1, COL4A2, MYCL, CPEB4, WDR73, SEC16A, RAD18, HERC4, RGS3, ULK1, ASB1, SAA2, SHH, CHML, TLR3, RHOBTB1, NEDD9, GSR, HNRNPU, ADNP, PYROXD1, RPL23A, IFI6, TNFSF13, GON4L, PRKCE, VAPB, PCMTD2, MKNK2, AZIN1, CASZ1, STARD4, HELZ2, FAM168A, RGS22, GDF5, ATF3, DNAJB1, SLC25A37, TNKS, PLEKHG2, SLC30A5, DNPEP, CTNNA1, MLH1, CYP21A2, RNF14, MARCHF7, ICAM4, DNAI3, S1PR2, IGFBP3, ADIPOR2, NIT1, SRC, AOX1, GPBP1, ZNF438, RPL28, WLS, MED13L, TNFSF18, DAB2, NEDD4, SAMD9L, GLI3, INHBA, ZNF248, RECK, GADD45B, RND3, EIF2AK2, KLF3, GNG5, TTC8, MPLKIP, SACK1E, NCOA7, ASXL2, FUS, TNFRSF10D, F3, GBP4, MRPS17, KCNS3, ZNF227, LDLRAP1, ZNF48, NPAT, PTPRS, STAM, RTP4, USP18, PCNX4, LGALS9, RAB7A, LAMP2, HNRNPC, XRN1, POU2F3, DPH1, CDKL5, KCTD10, RUBCN, AP1M1, PLEKHA5, ZC3H10, PARP1, TUBB4A, TRAPPC11, TNFSF14, GOT1, GTF2B, NGLY1, PCGF5, CYSLTR1, OGFR, OGT, RIOX2, RIN2, ATL2, SERTM2, RAB23, CCNG2, TRABD2B, FGF13, TSPAN14, IGDCC4, RNF187, KBTBD11, ACE2, INSR, BCL2L15, STX6, EREG, SUN2, RNF213, ZCCHC8, RBM24, RIGI, KRT7, TRIM2, SRP14, STAC, BASP1, DDX20, BRI3, SNAI1, SERPINB9, TMEM171, RAB3IP, TOGARAM2, ZBP1, MTMR6, LAMA3, SLC17A1, SERINC5, RBM22, OSBPL8, PIGR, IDO1, TICAM1, PHKG2, TNFAIP3, FRMD6, TNFRSF19, ESYT2, FAU, PGAP2, RPL37A, ARRB1, SSH1, LUZP1, NKX3-1, PPBP, C5AR2, RMI2, KCNJ15, APOBEC3F, ARHGAP32, ZBTB47, TP53INP1, ATRX, GPATCH11, IFI35, STAMBP, RPS15, ARNT, FXR1, PPP1R8, FAM168B, ING1, ZBTB43, SCYL1, NANP, RAB8B, TNIK, MLKL, TTLL9, NAMPT, SLC22A3, PRKCA, SRSF3, SENP1, CNOT7, AIDA, PGM3, STRBP, MFSD12, MRPL22, SPRING1, IER5, CXCL12, USP28, GNPTAB, ATXN7, RNF103, USP2, KIDINS220, THBS1, PSMB10, HPS3, RASSF6, IFIH1, ZHX3, CCND2, MARCKSL1, EPSTI1, BTF3L4, BCL2L13, PDE10A, PRICKLE2, MAFF, AP5Z1, RRBP1, SORBS2, ODC1, CACUL1, MYC, STAT6, FGF5, EDRF1, CTSS, BCLAF1, THOC6, PAX2, EMSY, EPB41L4B, SIRT7, RPL34, MACC1, TYMP, C4B, ELAC2, PCCA, DR1, PCGF3, SOD2, FNBP1L, RAP1B, SLC35B1, ZNF827, HABP2, PCF11, TMEM200A, HLA-F, IL7R, ELP4, GLS, LUC7L, MACF1, FCGBP, MOB1A, CAVIN2, SV2A, NLGN1, ACVR2A, C14orf132, PCTP, GPRC5C, MCUB, PPP2R3A, SHC1, BAK1, POGK, PPP2R5E, KIF1B, ANKRD34B, HMGB3, CBLB, NDUFV3, KIF5B, ARIH1, RNGTT, ETS2, TCIM, PFKM, PSAT1, SAT1, LAMTOR3, AR, ARMCX1, ADGRA3, RACK1, UFL1, SDC2, KPNA3, RMND5A, PTBP1, DDX5, PHLDA2, MRPL17, SPTBN5, HS6ST1, SCIN, AMIGO1, PRMT5, SIK2, FBXW2, CX3CL1, PHAF1, RAB30, MDM2, NAV3, RIC8B, CHMP5, SLC4A7, IPO5, FAM171A1, KLHL7, EIF1, TRADD, TMEM107, PCDHA10, GARIN1A, MLXIP, GNB4, CLDN23, EPOR, RPL24, LTBP2, NCBP1, WSB1, CHST9, SYT16, RASSF8, HERC6, MSH2, GSDMD, RPS27A, F2RL1, DPYSL2, BTN3A3, MYL12A, FXYD5, IL4I1, TM2D3, GPR137B, ISG15, TMEM134, CCDC148, CXCL2, ABHD10, CNDP2, EPHA4, UGT1A9, CDON, LRP2, PREPL, FBXL4, SPCS3, SRP72, KIF26B, JADE2, ABCA1, ATP9A, ARMH4, SULT4A1, LAMP3, LDLRAD3, PPM1J, IL6R, NR1D1, EPN1, PDXK, WIPI2, POMGNT2, KLHL23, DCAF6, ZNF737, NPIPB2, ARVCF, NBEAL1, SLC22A2, MARCHF6, SLC35F2, RIMKLA, FARSB, TMEM165, OR5A2, LRTM3, B3GNT7, FTO, ASB3, C3AR1, TOR1AIP1, CSRP1, WHAMM, UBXN2B, TMEM181, CHD2, SLC20A1, ICAM5, KCNS1, DUSP7, ARPC5, CNP, TRIB2, FZD3, SP100, NCEH1, NFYA, SERPING1, ONECUT2, PAXIP1, ACO1, SNRPN, HAS3, SLC39A10, NUP43, SLC16A12, C3, MT-ND3, ENTPD6, PDGFC, PPARGC1A, CCDC134, CMTR1, SLC29A2, UBE2F, FZD1, MAP3K20, BMPR2, PARP14, RALGAPA1, TOMM70, RPL7L1, MED25, SYNE1, BLOC1S3, MX1, SLC8B1, SUOX, UBD, RAPGEF6, HDX, ASAH2, SRGAP2, UBE2R2, ZCCHC2, DENND2D, DDX52, PKNOX1, RBM43, ANKFY1, SACK1B, PLAUR, GTPBP1, NEFL, ANKRD50, PRRG4, CASP4, ITM2B, RHOBTB2, MICAL2, IFNAR1, STK25, SLC35E1, STPG1, PCDH17, ZSWIM7, FLNB, SCARB2, CDC73, ZNF107, SWT1, IL18BP, EML4, ACVR2B, COG8, SENP6, STAT5B, SBNO1, SCAI, ITGB1, POU2F2, SPEF2, TRANK1, CFB, TTF2, ULK2, OAS3, DOK5, KDM2A, MCMBP, MAF, DTX3L, NECTIN1, MTMR12, KLK10, JADE3, B2M, MTO1, SCN8A, UBE4B, FADS3, PAAF1, BATF2, HIRA, RRAGC, MEX3A, DLG1, ELOC, LOXL1, ABCA4, KIF3C, FBXW5, FBXO11, ACAA1, PHKB, GOLIM4, ZC3HAV1, ACACA, ADORA1, DCP1A, PSMA6, TRIM69, ISG20, CLIP3, HSPA1A, TMEM212, CXCR4, L2HGDH, RAB20, SCO2, DAZAP2, TRIP11, MCU, PTGER4, PARP9, FASTKD3, KLHL28, GBP6, USP8, KLHL13, KLF5, ZDHHC9, SALL1, CCL2, RELL1, LAMA2, UBE2Q2, VPS33B, TDRD7, CUL3, CCL20, RSRC2, TTYH3, FBXO45, PSD3, ZNF600, RNF44, DTNBP1, FOXE1, IPO8, HMGB1, FRMD4B, GFRA1, FSIP2, SOCS3, HEATR5A, CSNK1E, DAPP1, LCORL, ADGRG1, ABCC5, SORCS3, TTC7B, OR10K1, OAS2, ATP8B1, APOL1, ARAP2, SLC6A8, ZMYND15, WASHC4, KCNK3, RANBP6, BLTP3A, TANGO2, SERPINH1, HDGFL3, UBXN2A, MIGA1, GALNT16, APOL2, UBTF, TMEM92, USP7, ZKSCAN1, ZNF550, CYP3A5, PDZD2, ARHGAP26, FOXK2, ATG9A, AGAP1, TUBE1, NFKBIA, TMEM219, RPS11, IFIT5, CXCL6, CLASP1, BICRAL, DNAJC10, HYCC1, PIK3AP1, SLC16A4, YIPF5, RDH10, FLG, CARD10, SNX2, ARHGEF9, CLSTN2, CRLS1, ZNF431, P2RX4, NALF1, DGKE, TLE4, BLZF1, NIN, FAS, CASP7, MGST3, ZMYM2, NPHP3, FAM110B, TJP1, XXYLT1, SNRNP48, AQP1, SLC2A11, TBL1XR1, MST1R, TRAK2, PKIA, FBXO39, STX2, HNRNPA2B1, NUPR1, ZFP36, CCPG1, NT5E, CASP8, IFIT1, IQCN, SGK1, TMEM41A, SINHCAF, DENND10, PLCG1, UBAP2L, CAP1, TXNRD1, ANXA2, RSBN1, CDC42EP3, NEDD4L, MTCL2, KLHDC7B, PSME4, EFCAB11, ROR1, RBM25, DNAI4, STYK1, TUBA1A, C5orf63, NOTCH1, CS, NFIA, SEPTIN11, TNFSF15, ACER2, GXYLT1, SIDT1, ATP5F1A, NR2C2, NACC2, NTRK2, TYRO3, TP53, LYSMD2, GOSR2, NDUFA9, ATP6V1B2, RBBP6, EIF6, NPM3, IRF1, MIS18BP1, CDK18, KLRG2, CHST3, ACKR4, KNL1, BRIP1, RBM39, ODAD2, DIABLO, MBOAT7, HADHA, VHL, CDH16, ATP6V1C1, GMCL1, WWP1, RPS24, POFUT3, TCAIM, TMX1, BRD8, GRSF1, VEGFC, HAL, EHHADH, SIAH1, ARRDC4, DESI2, EPRS1, PLXDC2, ATPSCKMT, HEG1, LYSMD3, LAP3, APH1B, PPM1L, IRF2, SMIM7, ELP1, RNF121, OPTN, PNMA8A, RAB3A, DDX6, KCNIP3, SWAP70, HLA-E, TFRC, RALBP1, AXL, SPARC, RANBP2, RAB3GAP2, HMGA2, CASP1, FBLIM1, GPAM, STK38L, UTP15, RNF149, SETD7, MED9, LRRC17, C4A, PTK2, FAM24B, RAB11FIP2, UBXN7, LMO2, ATP10A, SPTBN2, TNS3, ELF1, TIMP1, ZFP36L1, EPS15L1, SHFL, ZW10, ZNF296, MYCBP2, GPCPD1, GID4, PEDS1, KAT7, SRSF8, NAP1L4, STARD5, CTDSPL, HDLBP, ABCD1, CYP2J2, LIPG, KIF3A, NAPG, PRRC1, TAPT1, BHLHE41, SLC35E2B, MT2A, STX17, FEZ1, XPO7, TFCP2, ZXDC, CIMAP1B, PPM1D, SLPI, ORC5, CEP162, ARL14, BRI3BP, PPM1H, KPNA2, ATP8A1, STC1, KCTD3, PRMT1, ABI2, GFPT1, ETV7, IKBKE, MEX3D, PSMB8, CHD4, NEU1, HOXD3, ISCA1, TUSC3, PATL1, THYN1, IFNB1, MTURN, VAT1, NUDCD1, PLOD2, CKAP5, BAG1, NFE2L3, ADAMTS9, SMARCA5, CAMK2D, WDR82, IER2, BACE1, TMEM170B, IST1, PPP1R14C, MTMR3, SRSF7, CRKL, FAM193A, PDCD1LG2, ARHGAP45, PARVA, USP15, RNF144B, ESRRA, SNX30, AMBRA1, SEC61A1, SIAH2, EGR1, BCL9, TAPBP, EPM2AIP1, EHF, BBC3, FYTTD1, SP140L, IL23A, PMAIP1, WARS1, STING1, RASEF, PLEKHN1, EPHA7, DDX60L, METTL21A, YTHDC2, MFSD6, CCDC112, ATP5F1B, CHST10, SLC60A2, KIAA1328, UBE2L6, IARS1, SCYL2, TBC1D3C, TRIM37, ARL6, NUDT4, H2BC18, EEF1B2, RNF122, SMARCC1, CYRIA, MOSPD1, IFI27, CLN5, NEXN, PTCHD4, ZNF740, TRA2B, CTNNBL1, PTER, PIM3, RIPK1, ADAT2, NEU3, GBP3, GAPVD1, LIN52, ARID5B, FOS, TINF2, TENT5C, MEGF9, SMO, SPDL1, PAN2, PARP10, PHACTR4, ZNF443, UBE2G1, CFLAR, USP14, PRTG, ZC3H15, LY6E, ZNF281, PCYOX1, TTC39B, BORCS8, TRIM25, C11orf71, PATL2, GJA1, PHF12, CCT2, SIM2, BRD2, KIF21B, SCLT1, ZNRF3, TRIM14, ZRANB1, GBP5, ANKRD30B, PML, PSMA4, CCDC194, ZFTA, PTPRE, PI4K2B, CTTNBP2NL, SIPA1L2, S1PR3, DYNC1H1, PPHLN1, DNAJA1, TMEM268, EPS8, RIMBP3C, HLA-B, CDH2, CLK3, GLG1, MAGI2, IRF7, SALL2, FHOD3, DDX3X, RPRD2, NIPA1, ARID4A, VPS37A, MAN2A1, PRKCD, NATD1, ADCK1, SELENOK, SLC35A3, ZNF519, KIRREL1, ZNFX1, GSDMB, CDC42BPA, CMYA5, TNFRSF10A, TMEM184B, MATR3, TSEN15, NIBAN2, CDR2, SSTR2, SAFB2, SUSD6, PPAT, PPP2R1B, UBASH3B, TRIM38, DCLRE1C, FRY, ITIH5, CEACAM1, SEMA6A, TXNDC15, CNOT3, HOXB9, SLC44A1, EEA1, HGH1, NUP133, IL22RA1, KYNU, MFAP3L, STK24, TGFBR1, KAZN, RAB42, OASL, TMEM53, HMGCR, TTC19, TNFSF13B, KLHL24, SERTAD1, TENT2, ZBTB1, LIFR, HEXD, UBE2D3, TMEM62, CRYBG1, PACS1, LRRN4CL, RNF41, FAN1, GJC1, SOCS1, UBXN4, SHISA2, MPHOSPH9, SREK1IP1, FZD5, JMJD1C, KRT15, FLYWCH1, ZFP36L2, GBP1, FUT9, TIAM1, MYH9, LIMS1, SLC9A2, CBS, IFI30, CCDC146, VANGL2, FIGN, SLC26A2, RCBTB2, PRKCI, SHROOM3, RPL29, HLA-C, PRR15, MMS19, OTUD3, CIPC, INTS6, TGIF1, MRPS10, PRKACB, RAB22A, EDN1, TMCC2, KMT5B, KCTD14, BLOC1S6, ZNF667, RBMX, VIRMA, ZMYM6, ALS2, PHF6, CCNY, ZNF395, DENND5B, CBR4, C21orf91, NXN, ADGRF1, GABRG2, CIITA, PPP1R10, AADAT, SLC25A28, RGS12, SLC35D1, LDLR, PIAS2, BMP2, CBX6, LURAP1L, HELB, PPDPF, TACSTD2, BTBD8, RNF182, CTIF, TFDP2, TIMM10B, CNEP1R1, RPP30, KPNA5, MAPK8, ZNF589, TBC1D32, CRNKL1, WDR26, PSMB9, GLT8D1, LDB1, CYFIP2, RNF150, MN1, THSD4, HOOK3, PCSK5, MSX1, AKAP9, AHNAK2, TSC1, RAD51C, MUC1, ETV5, MRAS
